Source: Rummagene, which extracts columns of genes from supplementary tables. Genes are given as human symbols even where the study used another organism, and not in the table's order.

Genes (17): PGLYRP4, SUN1, ZCCHC24, DIO3, KDR, KLF8, RD3, CFAP58, PAG1, TRIM2, KCNJ10, RTP5, TG, EZH1, CCDC181, SNRNP200, LHCGR
Column: v319.xml-Table_1-Study

Paper: PMC10330448
